Paper: PMC9822106 (part 33 of 178)
Source: Rummagene, which extracts columns of genes from supplementary tables. Genes are given as human symbols even where the study used another organism, and not in the table's order.

Column: pcbi.1010761.s009.xlsx-Endo_GEMs-V3596
Genes (25): PIK3C2B, UMAD1, PTPRE, CCNT2, CKAP4, ELK3, MPZ, TMEM176B, COL1A1, CYB561D1, COQ10A, MAP3K10, CLEC11A, NTHL1, SLC17A5, ERN1, RNF146, ZNF583, ESAM, SUCO, RNF138, ZCCHC18, LTA, ZNF573, CD1A

Column: pcbi.1010761.s009.xlsx-Endo_GEMs-V3597
Genes (25): EML3, SCRN2, WDR76, NPLOC4, DCP1A, MTRFR, NPRL3, EPS8, CYBRD1, CYP1B1, HES4, PIGA, XPO7, GJA1, BORCS6, CEP170, ATG16L1, USP51, GIMAP8, TRAF5, GTF3C1, NCAM1, RRAGD, BATF, PCID2

Column: pcbi.1010761.s009.xlsx-Endo_GEMs-V3598
Genes (26): NR2C1, BRPF3, PTMA, ARHGAP12, CXorf38, ZNF414, DCUN1D1, RPRD1A, ATXN1, MRPL53, IL9R, LAYN, SMARCC2, INAFM1, FAM110D, KRABD5, TLR5, WDR89, MLLT10, ATR, NSUN3, HS3ST1, DOP1B, NFIB, SLC36A4, RASA2

Column: pcbi.1010761.s009.xlsx-Endo_GEMs-V3599
Genes (25): ZFYVE16, PPM1L, RAB8B, EPB42, LRRC14, ROBO4, ZNF257, RNF135, GOLPH3, TNFSF13B, DENND1A, GPS2, CAV1, GPRC5A, CHN1, SULT1C4, MMS22L, RNF170, N4BP3, CYB5D2, STK36, CFH, WASHC1, CLEC2D, VPS36

Column: pcbi.1010761.s009.xlsx-Endo_GEMs-V3600
Genes (25): ZNF10, ST3GAL2, SIN3B, PDPR, GPANK1, USP32, ACOX1, CAPN3, HEATR5B, XPNPEP3, ZNF865, SLC9A9, COL9A3, EDRF1, MSH3, HBA2, KLHL36, BRD9, SLC25A26, ZNF879, CKM, FOXK1, SDR16C5, EPC2, FRMD8

Column: pcbi.1010761.s009.xlsx-Endo_GEMs-V3601
Genes (27): ZNF646, PYHIN1, MZF1, ALDH1A1, RPS6KA5, SAXO6, KCTD13, USP18, TYMP, KDM3A, HCFC1, ATG2A, PEX26, DNAJC5, GTSF1, SLC18B1, C2CD3, GOLGA4, KLF9, KDM1B, CNOT11, ZBTB39, CSTF2T, NDE1, XAB2, CGRRF1, KLF2

Column: pcbi.1010761.s009.xlsx-Endo_GEMs-V3602
Genes (27): HLX, MED26, CAVIN3, C1orf54, SNTB1, ATF1, CRY1, PER1, ZNF480, SAMD4B, YY1AP1, ZNF707, ASB8, SIRAL2, ABLIM1, MID1IP1, CNBD2, FAM219B, DUOX1, RASGRP3, USP7, GPNMB, LRIG1, IGSF22, PXN, TBC1D25, ADGRL2

Column: pcbi.1010761.s009.xlsx-Endo_GEMs-V3603
Genes (21): BST1, STC1, HARBI1, PGAP6, GSR, PTPRB, RASA1, RIC8B, SLC27A3, HES4, B3GNT7, ADA2, LSM14B, HIF1AN, RAPGEF6, BNIP3L, GRB10, OAS1, TAS2R14, CA5B, ZNF280B

Column: pcbi.1010761.s009.xlsx-Endo_GEMs-V3604
Genes (27): TM4SF1, ATXN7, HMG20A, JAK3, HACE1, TAPT1, ADAT2, CRKL, POU5F2, MBD5, ZNF398, TMEM120A, ACADSB, PIEZO2, CTSD, CENPL, ECHDC2, STAU2, SH3TC1, SPINK5, CCL21, UBXN2A, POGLUT1, SRGAP2B, LRIG2, MED13, CLEC11A

Column: pcbi.1010761.s009.xlsx-Endo_GEMs-V3605
Genes (27): PHLDA1, KANK3, AP3M2, ZNF445, AGO3, SELL, CHN2, GPR84, CALML5, DSE, APBB1, HSPG2, EDRF1, MACIR, ABCC1, HAUS3, ZNF292, CYGB, ERN1, INPPL1, MAFB, ZNF354B, SNCG, BANP, TMEM164, KLF11, ANKRD22

Column: pcbi.1010761.s009.xlsx-Endo_GEMs-V3606
Genes (25): TUBGCP6, ITGA6, RETREG3, BRF1, VIRMA, SNTB2, SMIM14, PLCB1, CRTC1, IL1R2, EMILIN1, ZBTB25, THRA, DOP1B, SLC2A6, APOLD1, SGPP1, OPRL1, CD79B, ATP13A2, ZNF10, RFX1, RAB3GAP1, WASHC1, POLI

Column: pcbi.1010761.s009.xlsx-Endo_GEMs-V3607
Genes (27): GATAD2A, MOAP1, CYP27A1, ZNF582, ASPN, CCDC9, HELQ, ZNF677, KIDINS220, TOR4A, SLC16A13, PRR5, RNF138, IER5, JAZF1, LMTK1, UBOX5, MLLT10, ZNF500, LUM, SOX9, PAQR3, SLC16A6, UPF3B, ENC1, LIPT1, PITPNC1

Column: pcbi.1010761.s009.xlsx-Endo_GEMs-V3608
Genes (24): APLN, SENP3, COQ7, ZNF143, CLCN6, GPAT4, AP5M1, CYRIA, REC8, SFT2D2, GABPA, NUMA1, STX3, PITX1, POM121C, DMXL2, WDR76, MED17, ZNF669, AMFR, A2M, GSN, NGDN, PCNX2

Column: pcbi.1010761.s009.xlsx-Endo_GEMs-V3609
Genes (26): MLYCD, TFR2, UFL1, ZNF263, CRYZL1, MBTPS1, PIGN, ABHD3, WWP2, TFDP2, ANTXR2, AP5Z1, FGD4, CCDC97, AKAP10, KANSL2, ZKSCAN3, C2CD2L, COLEC12, HBEGF, AP1G2, SETD1A, ANKRD35, TOPORS, TRIOBP, RELL2

Column: pcbi.1010761.s009.xlsx-Endo_GEMs-V3610
Genes (26): KICS2, SPON1, IRAK4, MDFIC, SVIL, ARID1A, XPC, MAPK14, CDH13, RPS6KA3, EPC2, BCL9L, SCLT1, RIPK2, RNF125, CCDC191, BEX2, TNFAIP3, PPP1R21, S100PBP, TTLL3, MIS18BP1, MTO1, RAPGEF1, YBX3, NT5C2

Column: pcbi.1010761.s009.xlsx-Endo_GEMs-V3611
Genes (28): ALPL, RDH10, BTAF1, ARHGAP35, ZNF839, MYO5A, KRI1, SLC6A16, ZNF512, LYSMD3, CCDC30, HECA, KMT2B, NEMP2, SFRP4, IER5, ARHGAP17, ESAM, LTB4R, C5orf63, PRR7, TNNC1, NEK4, PHF3, FRMD8, ABI3, PDS5B, ZBTB44

Column: pcbi.1010761.s009.xlsx-Endo_GEMs-V3612
Genes (25): CREM, DYNLL2, ABHD10, SETD7, MAP3K11, FAM117B, UBOX5, ZNF561, C20orf204, AGTPBP1, SULT1A3, CCNG2, GADD45G, STAM, SHLD2, HIRA, CHRNB1, FEM1B, SNED1, CAPN12, SNAI2, SLC25A35, CD302, TIFA, OSBPL5

Column: pcbi.1010761.s009.xlsx-Endo_GEMs-V3613
Genes (28): ESCO1, PPP1R3B, TFPI, ARRDC2, MIB1, ARRB1, SGK3, ZNF75D, SH2D3C, NINL, CD1D, PIK3CG, HCFC1, TGFBI, RASA3, SORT1, STK38L, WDR89, CEP85L, ZNF345, METTL17, LACTB, CLIP4, ITPR2, RNF216, ADTRP, CAMK1, NKAPD1

Column: pcbi.1010761.s009.xlsx-Endo_GEMs-V3614
Genes (24): KLHL27, TTLL3, MON2, ANTXR2, IVNS1ABP, MAFF, YPEL4, FBXL17, LAG3, CCDC50, PDGFRB, CXXC1, SEC24B, HOMER1, RNF214, HVCN1, NFYA, MIA2, NMB, MARCKS, ALG11, ZSWIM9, SMARCA2, TNNC2

Column: pcbi.1010761.s009.xlsx-Endo_GEMs-V3615
Genes (24): ACTA2, TTC12, ZNF420, BCL9L, PDK4, ACAP3, MNT, TDP1, NAP1L5, SPP1, AP5M1, ID2, TRIM59, PHF6, APOM, EML2, CDK11A, CYB5R5, C1GALT1, MAN2B1, PPFIA1, RPRD1B, PPP2R5E, TIFA

Column: pcbi.1010761.s009.xlsx-Endo_GEMs-V3616
Genes (27): TBCD, CCDC71L, NDRG1, BACE2, NLRX1, SPINK5, PDE12, COL6A2, KIF22, KANSL1, SHPRH, KBTBD7, YPEL1, CRTC1, KHDC4, GCLC, CALHM6, SAMD10, STAMBPL1, DPY19L3, PRR5, USP20, ARHGEF40, ULK3, ARHGEF3, RASD1, RUFY1

Column: pcbi.1010761.s009.xlsx-Endo_GEMs-V3617
Genes (27): DRC8, LPCAT4, PGBD2, LMTK1, CUL4B, ZNF440, BBIP1, HIC2, PPP4R3B, RANBP9, TOR1AIP2, ATP13A3, KPNA6, SYNPO2, EIF5A2, RBP1, BLOC1S6, FCGR2B, SHLD2, ABCB1, POGK, ARHGAP1, SLC7A11, CPLX1, MKLN1, PANK2, PTPRJ

Column: pcbi.1010761.s009.xlsx-Endo_GEMs-V3618
Genes (27): SNX18, TEPSIN, SAP30, CENPL, TASOR, DYRK2, SERPINF1, INTS6L, GKAP1, CTBP1, ZFP14, PRICKLE4, FASTKD5, ARPIN, SELENOP, ZNF398, PAQR3, ARMC7, WWC3, IER5, ZNF282, GATD3, IPO8, ZNF569, ZC3H6, ATF7IP2, BCAS3

Column: pcbi.1010761.s009.xlsx-Endo_GEMs-V3619
Genes (29): MIB1, SLC8A1, KBTBD2, COL6A3, ARL5B, INPP4B, LYRM9, OXNAD1, CAAP1, SGIP1, TDRD9, COG3, CHST2, TPCN1, POLRMT, SYT5, WAPL, PRKRIP1, FMO5, ATE1, ANXA1, C12orf76, C2orf76, BICD1, TCTN3, DUSP28, C12orf75, RASA4, CBR4

Column: pcbi.1010761.s009.xlsx-Endo_GEMs-V3620
Genes (26): KLHL6, BBC3, EVI5, SPAG9, SYNGR1, APH1B, UNK, CASD1, ELL, IL4R, NIPAL3, ANKZF1, PIBF1, NCOA2, H2AC6, CACNA2D4, PSAP, IFIT2, SYNJ2BP, PRKAA1, DGKQ, S100A12, MAVS, SESTD1, CAPN12, SLC9A9

Column: pcbi.1010761.s009.xlsx-Endo_GEMs-V3621
Genes (25): ZNF528, ANKRA2, TAB2, CYGB, ZNF274, HPS3, B3GALT4, ASGR1, INPP5A, ENDOV, TUBE1, RBL1, IKZF4, ZNF552, RCOR3, GRIPAP1, GDF15, ITCH, CLASRP, CHD1L, PARP8, ARMC8, H1-3, IFIT1, TAL1

Column: pcbi.1010761.s009.xlsx-Endo_GEMs-V3622
Genes (29): LY96, GASK1B, LMBR1L, LMOD3, CLCN5, SNTB2, LIN37, S100A2, SLC35E2B, PHTF1, EXOC8, GDPD5, IFRD1, NAA25, FAABTP, LRG1, DHX40, RSKR, HDAC10, GTPBP10, LIMS2, ZNF569, STRBP, RALGAPA2, RALGAPA1, MTERF1, ARHGAP11B, SFT2D2, DNAJC13

Column: pcbi.1010761.s009.xlsx-Endo_GEMs-V3623
Genes (27): BMF, ABAT, CNN3, EPS8L1, CTCF, CSNK2A2, MED14, CACNA1A, CD70, ZFAND2A, RAPGEF3, CIART, ARMCX3, MGLL, FOXK1, FUCA1, TINAGL1, ZNF799, SERP2, MRI1, LTA4H, GOLGB1, GNG7, ZNHIT6, TMEM106B, SIGLEC10, MAP3K7CL

Column: pcbi.1010761.s009.xlsx-Endo_GEMs-V3624
Genes (26): IL1RAP, GPR146, BTN3A3, SMOX, POMT1, LTA4H, IRAK2, GGA3, TUBGCP5, TUT7, SORD, FRAT1, PGM2L1, H4C8, COL5A1, METTL22, STK24, ARSG, MAP3K3, SORT1, TRAF3, SENP1, MFGE8, ADA, ZNF14, PPIP5K2

Column: pcbi.1010761.s009.xlsx-Endo_GEMs-V3625
Genes (26): CCL3, PRRT3, HSF4, CCND2, LAMC2, ZNF335, APOLD1, KDM4B, TBPL1, CPNE5, MAN2C1, COL6A1, RAPGEF2, STK24, KMT2D, C2CD4B, STAT5B, IRAK3, TRPS1, SMAD9, GPRC5A, RNASEK, EBF1, CBLL1, KSR1, GLIPR2

Column: pcbi.1010761.s009.xlsx-Endo_GEMs-V3626
Genes (27): GLUL, SLF2, HIPK1, AGO2, PRPS1, TNRC6C, KLHL25, MAPRE2, HCFC1, ANKRD49, PRKACB, LIPA, ATG2B, GPR132, ABHD10, CASP2, IDNK, APOOL, KLK5, MATN2, RFX3, MGP, APOBEC3A, EDEM1, SLC39A10, ZBTB11, PECR

Column: pcbi.1010761.s009.xlsx-Endo_GEMs-V3627
Genes (25): SLC7A6OS, FAM53C, ARK2N, HMBOX1, AGK, KRT78, ZNF254, RPA4, KIF2A, FBXO34, CLDN15, MTRFR, ZNF276, TCN2, DUSP14, PRR5L, MOB1B, KIAA1143, LIPT1, RBM10, RHOU, TFEB, TAF13, MTMR3, ANKRD36B

Column: pcbi.1010761.s009.xlsx-Endo_GEMs-V3628
Genes (24): USP9X, SUPT3H, PPFIA1, TRMT6, SAMD4A, KAT6B, RFX1, TMEM33, CAMK1D, QRSL1, TPM2, FLT1, NECTIN2, FUT8, S100P, ABCA4, CXCL12, WDR54, CSF1R, BCAT1, SPRY1, CBX7, ZFP30, CABLES2

Column: pcbi.1010761.s009.xlsx-Endo_GEMs-V3629
Genes (26): SBNO1, PLAT, ASXL2, SERPINB7, ZBTB44, ARL17A, EXD3, SH2B1, SLC30A7, LRRC69, TMEM65, RASD1, ZNF224, MAN2A1, KLHL26, ZNF397, IREB2, MLH3, SHROOM1, DDIT4, ACAT1, AFAP1L2, TBC1D2B, FCER1G, GARIN2, SIRPA

Column: pcbi.1010761.s009.xlsx-Endo_GEMs-V3630
Genes (28): ITFG1, CSF2RB, FNDC3A, PTPRN2, CCPG1, INAFM1, STXBP3, PDLIM4, FRMD4A, ZC3H6, CCDC174, ARSG, VPS13D, CD8B, ADM5, MINDY2, SLC15A4, FOXK2, MMD, OSBPL11, TOB1, MEF2C, FRY, THAP2, ZNF784, IGF2, PROX1, USP6

Column: pcbi.1010761.s009.xlsx-Endo_GEMs-V3631
Genes (27): RNF44, MMRN1, ETV3, FCGR2A, ELL, AHR, ZNF689, HOOK3, C12orf60, CORO7, RAB3GAP1, ZNF875, FMOD, NCDN, VILL, EPHA2, DUSP5, CTBP1, CCL4, EID2B, USPL1, FBXO44, LMBRD2, C15orf40, GTF3C1, CD14, ARPIN

Column: pcbi.1010761.s009.xlsx-Endo_GEMs-V3632
Genes (27): SCYL3, DGCR8, DEPDC5, PRKAR2A, CD55, SLC2A13, MAP3K10, SLC25A26, ZNF324, KANSL1, TAF6L, TYMP, MLLT10, PLK2, ICA1L, XYLT2, BIRC5, CHERP, DNAJC27, UVRAG, SNRK, PHKG2, APBB3, SFXN5, KCNK5, ASB1, TCF4

Column: pcbi.1010761.s009.xlsx-Endo_GEMs-V3633
Genes (28): ALG12, HEG1, ATP13A2, ADCK1, CLIC5, GIMAP6, CYGB, ADAMTS5, EEIG2, ZNF431, ZNF385A, SOX9, PEAR1, GNS, FAR2, H3C10, ATP2B1, ZNF557, HEATR1, ARSD, GBP3, RNF113A, ZFYVE28, AK9, LMO2, CXCL2, ZNF41, HACE1

Column: pcbi.1010761.s009.xlsx-Endo_GEMs-V3634
Genes (23): HPSE, CHCHD6, C2CD2L, ADAMTS4, BPIFB1, PHTF1, PPOX, PTCD3, RFX1, GPCPD1, PPP1R3B, TSPAN4, SS18L1, HDAC4, ANKRD13A, SGSM2, CCDC102B, AMN1, NECAP1, TBC1D19, ABCD4, TRRAP, ZNF500

Column: pcbi.1010761.s009.xlsx-Endo_GEMs-V3635
Genes (27): NCOA1, CD38, SYNJ1, ACOX1, TMEM88, SLC2A3, SYNJ2BP, ZKSCAN1, HNRNPLL, SEC16A, ITPRIP, PABIR2, ATF7IP, RBM33, TMEM135, ZNF212, CYB5R1, CHORDC1, DMXL2, TOP3B, AP3M1, CBL, ZNF506, SETD4, TIA1, KLHL12, CD1D

Column: pcbi.1010761.s009.xlsx-Endo_GEMs-V3636
Genes (26): RCHY1, PIP4P2, WDR6, RNFT1, KDM3B, ZNF28, GMEB1, NRF1, RGS16, HOOK3, FLVCR1, SLC7A11, CDK19, DDI2, IL23A, NLRX1, OTUD1, CBX4, P2RY11, CDK17, MTREX, STX12, N4BP2, PPFIA1, ZNF600, SLC25A53

Column: pcbi.1010761.s009.xlsx-Endo_GEMs-V3637
Genes (24): WARS1, CSRP2, AP1S2, PPP1R21, IER5L, S100A7, TESC, SEC23A, ACAD8, FCGR2B, ETV3, INKA2, STXBP3, CXCL2, PASK, NUPR1, JHY, KMT2B, SPINT2, ADAMTS1, VAMP4, SLC8B1, ZNF839, CCR10

Column: pcbi.1010761.s009.xlsx-Endo_GEMs-V3638
Genes (24): TCN2, HIP1R, MSI2, STK38, DENND2D, WFDC1, PTGDS, VRK3, STIM1, ABHD5, TMEM87B, TOP2B, TAOK1, NAPB, C12orf75, RFWD3, MGLL, MAN2A2, FCHO1, VPS9D1, DNAJA4, CCDC142, THAP6, ALG13

Column: pcbi.1010761.s009.xlsx-Endo_GEMs-V3639
Genes (26): ARPIN, DAGLB, OAS2, PHTF2, AGAP4, FBXO21, NAAA, TRPM7, SAA2, LGALS3BP, MXI1, TOB2, CCNY, LDLR, PMAIP1, PM20D2, PPP6R1, VHL, NFYA, ZNF611, GRIPAP1, RFX3, SPATA13, IL1RN, FYCO1, SLC4A7

Column: pcbi.1010761.s009.xlsx-Endo_GEMs-V3640
Genes (23): FAR1, PABPC3, CCNA2, ZNF677, DCTN4, UVRAG, TDRD3, RFX7, NR2F1, CASP10, URI1, RDH5, CHKB, SGSH, ZNF814, DNAAF2, ARB2A, EMP2, IRAK4, CLASP1, DSG3, AP4E1, CDKN2AIP

Column: pcbi.1010761.s009.xlsx-Endo_GEMs-V3641
Genes (24): ZMYND8, CBFA2T2, OXR1, MBD2, ZNF529, RGS2, CPVL, TNXB, FBXW11, MYLIP, ASXL2, C5orf63, TRMT10C, LTBP4, CWF19L1, NMT2, PHKG2, VCL, RFESD, VPS41, URI1, MPPE1, CA2, CCDC126

Column: pcbi.1010761.s009.xlsx-Endo_GEMs-V3642
Genes (27): INPP4A, MAPK14, BATF3, SUN1, ZNF267, MBD6, MAD2L1, MROH1, SLC25A38, KHDC4, MOB1B, RORA, TRERF1, ZNF426, UXS1, PPP3R1, GALNT7, EIF2AK3, ATF5, COL13A1, ZNF117, HIVEP2, TENT5C, ZNF75A, CDH6, TPSAB1, BEND7

Column: pcbi.1010761.s009.xlsx-Endo_GEMs-V3643
Genes (27): DIAPH2, PDP2, TRIM11, CHRNB1, ZBTB24, C1S, RANBP9, RAPGEF1, PIK3CA, C2orf42, UBXN2A, MAGEH1, ZNF836, APOOL, ZNF626, CWF19L1, ZNF736, FOXK1, AGO3, KCTD18, TBC1D5, GNG2, LTB, GAS1, TRIB1, ZNF227, TDRD9

Column: pcbi.1010761.s009.xlsx-Endo_GEMs-V3644
Genes (25): OAS3, FBF1, PHC1, TECPR1, PRR4, ACYP2, TMEM106B, KLHDC4, KLHL2, MAP1LC3B2, MLLT10, STX1A, TM4SF18, RDH13, CAVIN3, PIK3AP1, FBXW4, CLSTN1, DGKA, EDEM1, PPP2R5E, NAAA, ZNF500, CLCN6, VTI1A

Column: pcbi.1010761.s009.xlsx-Endo_GEMs-V3645
Genes (27): PGBD2, ZNF48, UIMC1, STMN1, S1PR1, PACS1, STK38, CYRIA, SPATA2L, NR4A2, RAPGEF3, CAMK1, ZNF562, FUT7, GEMIN7, NUFIP2, MED13L, ZFHX3, CEP57, ARMCX3, SOX17, DUSP4, UBE2S, CP, TMEM144, ATF7IP2, BCL2L11

Column: pcbi.1010761.s009.xlsx-Endo_GEMs-V3646
Genes (29): ABHD14A, TXNDC16, FANK1, RPGR, LINS1, SBF1, ITPRIPL1, ATXN1L, ZCCHC2, TMEM170A, DUSP23, WIPF2, KRI1, CIART, CEBPB, SAMD4A, TUBGCP5, FOXO3, DLL4, C21orf91, EPG5, ZNF814, ATP11A, RNF103, ZNF829, ADCK1, ANKRD36B, RAB20, OTUD7A

Column: pcbi.1010761.s009.xlsx-Endo_GEMs-V3647
Genes (25): VPS37B, LCOR, HOXD9, FBXO9, INAFM2, CSKMT, GBP1, PIK3C2B, IGF2, NGDN, PHF2, ANKAR, PHC1, CCNYL1, SCX, TIMP2, ANKRD35, LIMK1, TPP2, SESN2, S100A8, ADARB1, VPS33B, MAST3, LIG4

Column: pcbi.1010761.s009.xlsx-Endo_GEMs-V3648
Genes (28): PDPR, CREB1, CENPW, FSTL1, HEXIM1, PPP6R1, AUTS2, KSR1, SLCO2A1, DGKD, SACM1L, ITPRIP, DYNLL2, ADGRE1, MED17, PTAFR, PIDD1, RC3H2, GDF11, FOXP4, P4HTM, TBC1D24, TARBP1, FPR1, JAG1, BCAS3, LAMC1, ACSM3

Column: pcbi.1010761.s009.xlsx-Endo_GEMs-V3649
Genes (26): IL13RA1, ATF2, ZNF875, TRMT6, AGAP6, TNFSF8, ACADSB, PTCH1, RREB1, TRIP12, CAMK2G, ZNF292, ATG16L1, SACM1L, SLC27A2, BMAL1, TMEM209, ZNF786, ACLY, USP24, CDC42EP3, CTBS, KRT15, MAVS, ITGA1, TRIM23

Column: pcbi.1010761.s009.xlsx-Endo_GEMs-V3650
Genes (29): ZNF597, C2orf68, PHC2, POLL, ACADSB, FBRS, CNTRL, ZXDA, ITGA2, PKIG, MVD, ASXL1, TLE3, ABLIM1, AFAP1L2, AGER, MFSD8, ZNF345, NR4A1, RBMXL1, MTREX, INPPL1, LBH, CCDC146, METTL15, SOCS3, ZC3H12D, ZNF212, ACBD4

Column: pcbi.1010761.s009.xlsx-Endo_GEMs-V3651
Genes (25): CDC42EP4, STYX, ZFP82, TMEM131L, ERO1A, RANBP9, PRKCE, MIS18BP1, TULP4, ZNF44, TTN, WARS1, TUBD1, GREM1, DUOX1, ZNF397, PDLIM5, RNASEK, NAA16, ALDH5A1, E2F3, TBXAS1, MED29, FAM174B, CDKN2AIP

Column: pcbi.1010761.s009.xlsx-Endo_GEMs-V3652
Genes (23): ZNF654, APOL1, TBCCD1, GARRE1, PGPEP1, SEC24B, MYL5, FOXO3, SPEN, ZNF773, TBC1D9, ZDHHC20, ZNF395, ZNF287, CENPF, FRYL, TRAF5, ALG6, PLPP5, NR5A2, FNDC1, PRR4, FAM13B

Column: pcbi.1010761.s009.xlsx-Endo_GEMs-V3653
Genes (26): POLR2J2, PLA2G2A, MED26, SGSM3, PRMT7, GTF3C1, ZDHHC17, EPHX2, IDNK, DHX40, POLH, ZNF280C, RAB12, MALL, ZSCAN12, YBEY, RBM33, QSOX1, CRKL, ACOT7, SUSD1, ADA2, TUBA1A, MINDY2, CLEC14A, ZBTB11

Column: pcbi.1010761.s009.xlsx-Endo_GEMs-V3654
Genes (28): ZBTB35, TEP1, IGF1, ZNF550, IL13RA1, TUT1, AP1G1, LYST, ZNF507, ANKZF1, SLC30A1, GPD2, SKI, RFX2, SPTY2D1, FUT7, CALCRL, PRKCB, ARRDC2, SH2B1, TMEM255B, ZSCAN26, RLN2, ISG15, NUP98, RAD9A, NFATC1, LYRM1

Column: pcbi.1010761.s009.xlsx-Endo_GEMs-V3655
Genes (27): WDR11, WDFY2, RNF146, TBKBP1, ARSG, ZNF527, ZEB2, GRIPAP1, MIB1, ZFYVE27, STXBP2, DUSP4, CDKN2C, KCNMB3, XPC, MXRA8, AMMECR1, AGTPBP1, ZNF292, PPP4R3B, CXCL2, AKAP10, NBPF15, TTC32, CCDC82, NAA40, ALG11

Column: pcbi.1010761.s009.xlsx-Endo_GEMs-V3656
Genes (26): EIF5AL1, SEMA6A, GPX1, LMO2, B4GALT5, PRPS1, LAMB1, SUSD6, SMARCC2, MRPL38, ZBTB14, CLSTN3, BEX3, THBD, PRSS22, ACER3, UNKL, FCSK, CWC22, ZNF75D, VAMP4, MPP1, EXD3, H4C16, GSR, SNAP47

Column: pcbi.1010761.s009.xlsx-Endo_GEMs-V3657
Genes (28): GLIPR2, DNMT3A, DENND6B, CD1C, CTSC, PPP6R2, NEU1, TRIB1, CCL4L2, FNDC3B, MAP4K5, ING1, ALG11, PEAR1, VPS37B, SGSM2, ZNF747, POGZ, SETD1A, BOD1L1, DFFB, ZNF2, ATAD2, TNS2, RPS29, CHERP, CLN8, JAM2

Column: pcbi.1010761.s009.xlsx-Endo_GEMs-V3658
Genes (27): KLF7, CLDND2, DHFR2, DMXL2, RMDN2, PSAP, SHISA2, FDCSP, ZNF738, APBA2, MATN2, NPEPPS, EED, MARF1, RNFT1, JMJD6, ELP2, NPAT, MAML2, HACE1, PLEKHA2, RPL7, GAN, CYB5R1, PUM1, PARP4, EEIG1

Column: pcbi.1010761.s009.xlsx-Endo_GEMs-V3659
Genes (26): ARHGEF7, ESYT2, HENMT1, DNAJC5, PRR5, ATM, SATB1, ABCA2, LMNA, RAD17, RALGAPB, COL14A1, RNF44, APOLD1, RFXAP, PPM1N, ZNF507, SZT2, MATN3, SLC36A4, PANK2, TAF3, ZNF8, BTN3A1, CCL11, RPRD1A

Column: pcbi.1010761.s009.xlsx-Endo_GEMs-V3660
Genes (25): BBS9, TMEM244, GBA2, KAT6B, NAA40, GRAMD4, METTL18, IL6, SLC38A7, SLC46A3, DUS2, ZNF292, UBR4, LTBP4, NAF1, GPR155, TMEM164, ANKRD37, PDLIM1, TMEM140, CRIM1, ZNF18, CA11, ESCO1, SULT1C4

Column: pcbi.1010761.s009.xlsx-Endo_GEMs-V3661
Genes (25): ST6GAL1, CPM, TSC1, GLE1, SLC30A4, GBP1, ATP2A3, TBCCD1, STAT5A, ZFAND2A, AK9, EVI5, GCLC, COL9A3, TNFRSF25, ZNF354B, PKN2, DIABLO, WDR83, SLC40A1, TTN, P4HTM, MXRA5, H6PD, ACBD4

Column: pcbi.1010761.s009.xlsx-Endo_GEMs-V3662
Genes (26): TMEM100, RGS5, MAPRE2, NSF, ZNF721, PCNX1, PYROXD2, CCDC180, AGA, CXCL1, FAM76A, SERPINI1, YBX3, LGALS3BP, FEM1C, BCAS1, TMEM167B, SEC16A, STAT5B, TMEM131, MAFB, MALL, BKGD, PCDH1, GSTA1, NOL12

Column: pcbi.1010761.s009.xlsx-Endo_GEMs-V3663
Genes (27): LGALS7B, APOBEC3A, WDR89, MBTD1, COXFA4L3, PIM2, NFAT5, CPM, ASRGL1, PPIP5K2, STXBP4, KIN, ZNF275, MMEL1, PACS1, ZNF567, CDK13, PIGM, MTMR12, ZNF76, GALNT10, KIF13A, ZNF280D, GABPB2, COL1A1, ZNF687, JDP2

Column: pcbi.1010761.s009.xlsx-Endo_GEMs-V3664
Genes (20): TRIM41, NOL9, EPS8, ASXL2, BLTP2, FBXL5, ZMYM6, MAFF, SEMA3A, CNOT6, RPS6KA4, MMP19, DRAM1, S100A2, MDM2, C5AR2, LTO1, ZNF316, KCNK6, INKA2

Column: pcbi.1010761.s009.xlsx-Endo_GEMs-V3665
Genes (27): CXCR3, PLPP5, CYB5D1, AP4B1, GOLGA8A, ZNF783, ACVRL1, RHOV, RNF103, NAA16, SH3BGRL2, PPP1R35, SFN, NMB, WDR7, ABCB4, TMEM45A, SF3B3, CD40, LGALS3BP, VPS18, AKAP10, ATP6V1B2, MX2, YPEL2, FBXO33, CMTR2

Column: pcbi.1010761.s009.xlsx-Endo_GEMs-V3666
Genes (24): ZNF567, MTSS1, SHTN1, SNX9, ZNF107, MAN2C1, CCDC57, ENPP4, ZCCHC8, MAP7D3, PPP1R15B, KIAA0513, BOLA2B, IL4I1, TTC38, POLL, ATM, ZNF143, TSPAN5, HMOX1, INPP5K, CTSO, DDX39B, ADAMTS9

Column: pcbi.1010761.s009.xlsx-Endo_GEMs-V3667
Genes (27): HBA1, DNAJC5, RENBP, THAP2, PIGA, ZFP90, NLRX1, HIP1R, KDM6A, TMEM260, ACP5, PDGFRL, STX16, OTUD3, ISG20, INHBA, FAM117A, CUL4A, MROH8, TIGIT, SERAC1, DUSP6, CCDC174, CST3, DENND11, VPS54, TNF

Column: pcbi.1010761.s009.xlsx-Endo_GEMs-V3668
Genes (24): UGCG, DGKD, ADARB1, STAT6, CLCN5, APOM, LIPE, STX3, LIMD1, TM6SF1, LMTK2, SMAD5, ZBTB24, ZNF274, APOL3, ANKRD52, STXBP6, BDKRB2, GNA13, KCTD7, SMYD4, TDRD3, PARP12, JAG2

Column: pcbi.1010761.s009.xlsx-Endo_GEMs-V3669
Genes (25): SUGP2, NCOA1, CENPL, SHPRH, NABP1, LIN37, CLU, EIF3C, VPS33B, CPEB2, PAPOLG, ABHD10, CCL4L2, C1orf162, HSPB1, PLAC9, PRPF18, MYD88, CTSZ, VIPR1, POMC, ZNF624, ARL8A, U2AF1L4, GCH1

Column: pcbi.1010761.s009.xlsx-Endo_GEMs-V3670
Genes (24): RIGI, RXRB, HES4, IER3, APOC1, ZNF431, EFEMP1, DLG1, KIDINS220, TTLL3, RASD1, USP47, FAAP100, CEACAM6, VPS41, ADNP2, PUM1, ASRGL1, FXYD3, ZNF747, TRIM59, CPVL, RASGEF1B, SEL1L

Column: pcbi.1010761.s009.xlsx-Endo_GEMs-V3671
Genes (27): PUS10, PRCD, NCOA4, HUS1, PSEN1, SLF1, GXYLT1, ZC3H4, FBLN2, PEX1, SPATA13, GOLPH3, GGT5, PLOD2, POLR2A, ZNF124, GALNT6, CNTNAP3B, ASF1A, MYL11, SPINT2, ZNF761, ZBTB34, BACE2, RNF44, WIPF2, GRK3

Column: pcbi.1010761.s009.xlsx-Endo_GEMs-V3672
Genes (23): NCOA3, VWA1, IPCEF1, CA13, PRKAR2A, CCNK, BRF1, SWAP70, LEPR, VPS37B, UQCC5, ZNF224, ABHD14A, PTMA, PMS1, AEBP1, SDC1, HS3ST1, SLF2, GCNT1, NEK9, DBF4, BCAM

Column: pcbi.1010761.s009.xlsx-Endo_GEMs-V3673
Genes (27): AMPD2, FKBP11, TTC21A, ZNF567, ATOSB, TBC1D20, WDR76, ZFP14, PSME4, ZNF417, GMPR, PTGS1, RBMXL1, MLH3, FAM43A, QPCT, CHKB, KIFC2, SBF2, QTMAN, PPP2R5A, SUZ12, FAM169A, B3GALT4, ABL2, LAMB3, ALPL

Column: pcbi.1010761.s009.xlsx-Endo_GEMs-V3674
Genes (26): ZRANB1, LRRC8B, ANAPC1, ZDHHC21, CHMP7, COL6A2, ACSS1, TRMT10B, CAVIN2, TSC22D1, ATR, C2orf68, P2RY8, CPNE2, CCDC88A, PIEZO1, DISC1, SH2B2, RDH11, PPIAL4G, APOE, DHRS1, RAPGEF2, CARNMT1, DDX60L, MAN2A1

Column: pcbi.1010761.s009.xlsx-Endo_GEMs-V3675
Genes (23): ITGA6, DHRS3, ELK4, ADAMTS4, SYNGAP1, ZNF844, ALPL, COL15A1, POLK, CLDN7, MAP3K11, NRDE2, PHTF1, CIART, FCHO1, GIMAP6, BPGM, CEP78, ELL, LENG8, RPS6KA4, VCL, ZNF502

Column: pcbi.1010761.s009.xlsx-Endo_GEMs-V3676
Genes (26): TNFRSF1B, AP1AR, MAD2L1, AKAP5, MCF2L2, NOMO3, FOSL2, HNRNPUL2, GAS7, SH2B1, NBAS, ZSCAN25, PDGFD, HINFP, FBXW11, TRIM41, SULF1, ZFYVE27, RESF1, SACM1L, TPPP3, ZNF793, HSH2D, RIPK2, CPPED1, G2E3

Column: pcbi.1010761.s009.xlsx-Endo_GEMs-V3677
Genes (25): AKAP11, NXPE3, CNNM3, BMI1, RSKR, ARL17B, PI4KB, GPATCH1, SCAI, INTS4, GMEB1, ISG15, SMKR1, PHC3, LILRB1, PARP12, HOXD9, TMEM65, BACH1, ZC3H7A, CES4A, BAHD1, TUBGCP4, ZNF410, MIB1

Column: pcbi.1010761.s009.xlsx-Endo_GEMs-V3678
Genes (23): RBM47, HILPDA, SC5D, ITPR1, TMEM267, FKRP, F2R, TOP2A, SAMTOR, SCGB3A1, CHST2, RNF14, RAB11FIP1, SKI, SAXO6, C3orf38, DUSP18, RRM2B, ARL8B, ZNF37A, NBPF15, FAM53B, VPS11

Column: pcbi.1010761.s009.xlsx-Endo_GEMs-V3679
Genes (26): GXYLT1, ZNF445, GOLM2, RNF169, ZFYVE16, PRR5, NRG1, ME2, PGBD2, RARRES2, CGRRF1, CWF19L2, LENG8, SYK, STRN4, CXCL8, MYCT1, GOLGA8B, STRADB, ATP9B, ADM, ZNF587, TCHP, PPP1R3B, TOPORS, RNF103

Column: pcbi.1010761.s009.xlsx-Endo_GEMs-V3680
Genes (25): FAM167B, TSPAN5, SCX, ERO1B, GMFB, C1S, FOXK2, ABCB10, TP53INP2, ZNF793, ADGRE2, ARHGAP25, RPS6KA3, ARMC7, CYB5D1, KRI1, PAPOLG, NUMA1, APBA2, AEBP2, LTC4S, GJA4, FAM217B, TBP, GLYR1

Column: pcbi.1010761.s009.xlsx-Endo_GEMs-V3681
Genes (27): SPRR2E, SH2B3, ZFAND2A, PHKG1, H1-0, SLK, COL6A3, KLHL15, FIG4, ZNF529, RBM12B, NPDC1, RBP7, KLHL6, ATP6V1E2, COP1, ESF1, PDZK1IP1, COG8, CCPG1, PLPP1, ZNRF1, SLC26A2, EPM2AIP1, LRP2BP, SYTL3, SLC36A1

Column: pcbi.1010761.s009.xlsx-Endo_GEMs-V3682
Genes (28): GIMAP8, SENP6, ZNF230, P2RY13, TGM2, ZNF324, SCYL3, TLR2, MASP1, TACSTD2, FAM13B, NFKBID, LACTB, CLU, PLEKHG2, RASA2, ATOSA, KDM7A, PLAG1, IER2, INTS3, TRAF6, IVNS1ABP, DAB2, CHD1L, GNL3L, CLDN15, ZNF703

Column: pcbi.1010761.s009.xlsx-Endo_GEMs-V3683
Genes (27): USP12, CCL20, ZNF329, ITGB4, ANPEP, NPLOC4, NSF, KHDC4, ABCB7, TTC21A, CNOT4, TMEM200A, KIAA0930, GNAQ, GHRL, PRIMPOL, MXD1, JAZF1, SMARCA2, ATM, LPCAT2, STRBP, DGAT2, SOCS2, SPIN2B, LRRC8C, TBC1D14

Column: pcbi.1010761.s009.xlsx-Endo_GEMs-V3684
Genes (27): MMP10, RPGR, PPP1R21, ZNF445, SGSH, KLF11, CSGALNACT1, EXOC2, PTPN12, AREL1, RREB1, AKTIP, POLR2A, RBM12B, ZNF502, COG2, EME2, LAIR2, ELF3, GCA, EVI5, MED13, ZNF317, RAB30, WDR82, EPAS1, RPAP1

Column: pcbi.1010761.s009.xlsx-Endo_GEMs-V3685
Genes (28): RCN3, PDGFD, FHIP2B, GSK3B, HYCC1, GAPVD1, MLLT6, DOCK10, DIDO1, TAS2R14, MCOLN2, ZNF397, NSUN5, SERINC5, ZNF354B, PWWP2A, SEPSECS, MIGA2, TOB2, OPA1, ARID1B, PDE4D, GDPD1, TDRD3, CORO7, TMF1, HECTD4, CDCA7

Column: pcbi.1010761.s009.xlsx-Endo_GEMs-V3686
Genes (27): RAB11FIP2, MICU2, ATMIN, DIDO1, BLK, STAM2, ZNF91, XYLT2, EP400, DNAJC5, PPP4R3B, GCHFR, MED26, TCEANC2, ASB8, TGFBR1, C2orf69, FURIN, ZSWIM8, MBTPS1, ANXA3, ATXN7L2, SCG5, CDKN1C, IFIT3, ACLY, SMURF2

Column: pcbi.1010761.s009.xlsx-Endo_GEMs-V3687
Genes (24): ZSCAN26, SENP6, ATOSB, HELB, ZNF74, PRPF39, LYAR, MROH8, PARD6A, BGN, ZNF626, JUN, CADM1, RPS27, CNKSR3, GZMB, PRICKLE4, TRPM7, SMC1A, ATP13A2, NAP1L5, ACTB, RFTN1, NXF1

Column: pcbi.1010761.s009.xlsx-Endo_GEMs-V3688
Genes (28): IL11RA, CAPN7, STK36, ITGA5, NBEAL2, TPM1, TBKBP1, TUBB6, KRT14, ZNF10, TOPORS, ERGIC1, NACC2, OSBPL5, CSNK2A2, TRAF3, PELI3, ACVRL1, MZF1, ING3, AMIGO2, PCLAF, GABARAP, ANKRD36, SETD2, AGPAT3, GADD45A, CCDC82

Column: pcbi.1010761.s009.xlsx-Endo_GEMs-V3689
Genes (27): PDPK1, HYAL2, ZNF682, SNRNP48, BST1, HELQ, DENND2C, ZNF225, RANBP10, ZNF385A, ERN1, ACLY, STX11, RNF41, TNRC6C, RPS29, CES2, ZC3H18, MTMR11, PLEKHG2, ST6GAL1, MLLT6, ARHGAP11B, ITGA4, GJB2, SCGB3A1, CYP3A5

Column: pcbi.1010761.s009.xlsx-Endo_GEMs-V3690
Genes (26): PTPRS, APOL3, TAF3, EFHC1, NBPF12, CYP3A5, KMT2C, ZNF224, NPEPPS, TBC1D4, TRIB3, CD81, IRF8, KLHL27, TAFA2, ZNF25, ZBTB18, LDLRAP1, MIOS, SIRAL2, RRP12, MMGT1, STK11, CIDEB, ACTN1, MGST2

Column: pcbi.1010761.s009.xlsx-Endo_GEMs-V3691
Genes (28): DGCR8, ITPRIP, SLCO2B1, TMEM65, CLDN4, CLASP1, ARIH1, RFX1, CLEC2D, TXNDC11, ZNF287, ZYG11B, CREB5, ZNF248, RHEX, PRCP, ZBTB26, DZIP3, ZNF726, ZNF839, PIKFYVE, MRPL1, RPS6KA4, F2R, FBXO31, THEM4, ZC3H10, ZNF77

Column: pcbi.1010761.s009.xlsx-Endo_GEMs-V3692
Genes (26): CNOT10, CEP135, MX1, IL3RA, CHMP7, USP4, MRNIP, PODXL, ADAP2, SELP, HINFP, RPRD1B, NUP107, UVRAG, SPOP, ZNF546, TOR1AIP2, PDGFB, RALGAPA2, XRN1, LIPE, PRKD3, TASOR, MYL9, ZNF564, JAK3

Column: pcbi.1010761.s009.xlsx-Endo_GEMs-V3693
Genes (28): SETD6, KDM6A, NOTCH3, CCR2, CYB5R5, C2orf42, TCOF1, SYNE3, GADD45A, CRYAB, APBB1, ZBTB25, MKNK2, CRTC1, NOTCH1, FRMD3, ABHD3, RUFY1, CEP295, C1orf21, ZSWIM9, PFKFB3, SP4, MAP3K8, GPBAR1, CPSF2, ZNF839, WWP2

Column: pcbi.1010761.s009.xlsx-Endo_GEMs-V3694
Genes (25): PSMA6, PRCP, FEM1C, PANK3, ZNF770, CSNK2A2, GADD45B, KIZ, UBQLN2, SHLD2, SELENON, MAPK8IP3, MPPE1, PLCH2, ZNF487, NLRP1, TTC13, DIS3L2, TMEM106A, NUP214, DBT, CXXC5, SRGAP2, DSTYK, NCBP3

Column: pcbi.1010761.s009.xlsx-Endo_GEMs-V3695
Genes (24): ZNF143, ECE1, MMAA, KLF2, PTPRB, ACTL8, VAMP4, SAMD10, NPAT, TSPAN7, ARMCX3, AGO1, UVRAG, EFNA1, VPS26B, CLMB, ABI3, FBXO38, VPS13C, ABCC10, APOOL, NDE1, SMURF2, ESR2

Column: pcbi.1010761.s009.xlsx-Endo_GEMs-V3696
Genes (24): TRAK2, CDK11A, TNIK, ERGIC1, SMPD1, ZNF845, ZBTB25, SIRPG, CCP110, RELL2, PLPP5, THAP7, EXOC8, PDPN, C2CD4B, EXOC1, ZNF43, STAT5A, PCIF1, ECHDC2, FBXL17, GCNT2, CASD1, HECTD4

Column: pcbi.1010761.s009.xlsx-Endo_GEMs-V3697
Genes (24): CD93, CFH, PREPL, MIB1, KCTD12, EPHA2, ZNF276, PLAUR, SNAPC1, TMOD2, RNGTT, RASA3, TIAM1, RFX7, RBMXL1, ZNF738, UBE4B, SNAI1, HIVEP2, AGR2, TBC1D24, ADGRL4, CARF, DNASE1

Column: pcbi.1010761.s009.xlsx-Endo_GEMs-V3698
Genes (28): AGO3, PGGT1B, ZNF347, ETV2, CYB5R1, ZNF394, KDM3B, BCL6, UVSSA, CTBP2, KCTD18, FRAT2, PPP2R5E, TK2, ZCCHC8, IL22, MICAL2, ZNF280B, ZSCAN25, RECK, SGTB, RNF113A, VPS9D1, RNPC3, TSPAN5, ZNF518B, PATJ, CC2D1A

Column: pcbi.1010761.s009.xlsx-Endo_GEMs-V3699
Genes (25): DCN, ARID2, UBQLN2, SLC35A3, ACOT7, CFAP20, ABHD2, L1TD1, ME2, DNAJB4, DOCK9, KIF20B, HSD17B7, KPNA6, ZC3H7A, CTBP2, SLC9A8, BAG3, OSTM1, ERAP1, PPP1R3E, RHCG, SMPD1, KIZ, ARFGEF1

Column: pcbi.1010761.s009.xlsx-Endo_GEMs-V3700
Genes (29): GALNT10, PIKFYVE, MYO6, SAMD9, PMEPA1, R3HCC1L, GOLGB1, INPP5B, EEF1G, PDP2, EVI5, MGRN1, SOD3, MGLL, ZNHIT6, RABL2A, POLR2A, CABP4, SLC27A3, DYNC1LI2, SNRNP48, KLHL3, ABCA7, SPATA2L, TFCP2, TUT1, ZNF142, KDM3A, GPHRB

Column: pcbi.1010761.s009.xlsx-Endo_GEMs-V3701
Genes (27): NAP1L5, ADHFE1, SHC1, XPNPEP3, RASA1, ZNF282, CRADD, SETD4, STK24, RAB30, IGHMBP2, LAMC1, ZNF526, IRF2BP2, SEL1L, NEMP2, NCK2, HCFC1, LHFPL6, HIGD1B, RCOR1, TTC13, ZBTB10, RAMP3, ZNF566, EHBP1L1, DCAF8

Column: pcbi.1010761.s009.xlsx-Endo_GEMs-V3702
Genes (25): BTG2, MBOAT7, PEX39, TAMALIN, COP1, WDR6, ARHGEF40, MT1X, SF3A1, GALNT6, GATAD2A, RAB3GAP2, PRDM15, MXI1, ATF7IP2, RP2, ARRDC2, ZNF148, CHIC1, GATAD1, PTP4A3, DST, F8A1, TSPAN5, CBFA2T3

Column: pcbi.1010761.s009.xlsx-Endo_GEMs-V3703
Genes (29): ENC1, ZNF507, PAK1, LAIR2, PMCH, QRSL1, FAM53C, YOD1, USP36, GSTM3, DIPK2B, RNASE6, ZNF506, MBD6, INO80D, FRMD3, ZNF787, PRR7, KCNE3, SLC24A1, MSI2, GFOD1, CITED2, EHBP1L1, ZNF764, PPM1L, EPB41, SYMPK, GZMB

Column: pcbi.1010761.s009.xlsx-Endo_GEMs-V3704
Genes (25): C1QA, THAP5, SKIC2, DST, ZCCHC8, RECK, AGK, B4GALT5, ALPL, BLNK, KANSL3, MVB12B, FBXO32, PPP1R21, SCGB3A1, TSPAN13, EPG5, PIGB, TUBA1C, SECISBP2L, SOCS1, PHKG2, FBXO31, LIN37, PDLIM1

Column: pcbi.1010761.s009.xlsx-Endo_GEMs-V3705
Genes (23): CD79A, MAP3K14, XKR8, PLAGL1, AKAP17A, GABPA, SERPING1, BEX4, RYBP, SETDB2, MVB12B, RAP1GAP2, LBH, TSC22D1, SYNGAP1, MFSD8, S100A6, ID2, ABCB1, DSTYK, CREBBP, GSDMB, SENP1

Column: pcbi.1010761.s009.xlsx-Endo_GEMs-V3706
Genes (24): KIF13B, BEST1, PREX1, PRRC2B, CHUK, HSPBAP1, IQSEC1, SPHK2, RPS6KC1, STX16, SESTD1, GALC, ACADSB, DUSP22, RBM27, NR4A2, RNF144B, ATG9A, TMEM255B, NUP153, PRKX, CLSTN3, CLMB, STK36

Column: pcbi.1010761.s009.xlsx-Endo_GEMs-V3707
Genes (28): SLC25A37, RUNX1T1, LIX1L, PARP15, GPATCH1, TOP3B, RFXAP, ECD, WWP1, SLC30A1, RBM48, MAVS, GDAP2, ZNF121, ALOX5, SLC7A5, ZNF273, LLGL2, OCEL1, SMAD4, ATXN2L, TMEM140, PHAF1, CHORDC1, FLT1, THUMPD1, SUZ12, HIP1

Column: pcbi.1010761.s009.xlsx-Endo_GEMs-V3708
Genes (24): NBN, NCALD, ADAM17, SETX, PSEN1, SEL1L, MAGT1, NBPF11, PTBP2, DENND4A, NDRG2, ZBTB26, GPR15LG, EPM2AIP1, ZNF707, IVNS1ABP, CTSZ, UBE2Q1, CHSY1, ANXA1, RAD1, ARSB, LMTK3, TRMT10B

Column: pcbi.1010761.s009.xlsx-Endo_GEMs-V3709
Genes (28): LMO7, LRG1, TBC1D14, CLASP1, NFKB1, UBE2Q1, PIGG, ST6GALNAC6, ZNF845, MRPS31, ZNF384, NUP58, IGF1, APCDD1, PHF12, ZSWIM1, STK11, NHERF2, TMEM204, NFKBIA, ITFG1, BLTP3B, ZNF551, S100A9, BAG3, TSHZ3, DOK3, CSF1

Column: pcbi.1010761.s009.xlsx-Endo_GEMs-V3710
Genes (25): NBL1, THAP5, KDM2A, TYMS, ATG16L2, CLDN7, SESTD1, FRAT2, RECK, CCDC174, RNF170, TMCC1, IL1RN, B3GNT5, ABCA2, LOXL1, COG5, ARNT, RPRD1B, ZFP90, IVNS1ABP, IRAK1, MRPL1, CDKN1A, MT1X

Column: pcbi.1010761.s009.xlsx-Endo_GEMs-V3711
Genes (24): C2CD5, C2orf69, ZNF527, SHROOM1, LPGAT1, WASHC1, ING1, NFAM1, HGF, CD81, DBF4, FAM219B, EBI3, MTHFR, RAB8B, DENND10, PPM1N, NBPF15, HUS1, PPP1R10, JUP, TXNDC11, TUBGCP2, GIMAP6
